Gene lists read by software from the paper's tables and supplementary files (Rummagene). Names were converted to human gene symbols, whatever the organism studied; row order is not kept.

Genes (6): CHAC1, DDIT3, S100P, TRIB3, UNC5B, ZNF488
Column: v1.xml-Table_1-Symbol

Paper: PMC5240778
